Paper: PMC11334882
Source: Rummagene, which extracts columns of genes from supplementary tables. Genes are given as human symbols even where the study used another organism, and not in the table's order.

Column: mmc3.xlsx-Supplementary_Table_S6-Supplementary_Table_S6_List_of_differentially_expressed_proteins_DEPs_between_PUC_and_benign_group
Genes (391): MYO1C ENO1 OLA1 PGRMC1 TMCO1 WRNIP1 DPP3 ARMCX3 PTDSS2 GDE1 PRPF19 SPTBN1 TIMM9 PLRG1 FN3K TPRG1L EXT1 SMC2 TOPBP1 SLC61A1 ZFC3H1 HLA-A SLC7A5 FANCD2 SNRPB DIAPH2 MRPL10 SMG9 SRP19 NME1-NME2 GRN TRIM28 LOXL2 SLTM MIS12 CNOT3 LMOD1 NQO2 MAD2L1 YTHDF3 ACBD5 LRRC59 P3H1 HMGCS2 CALM2 GNB1 PAXIP1 SNX8 ZNF593 SYNE2 GGT5 RETREG3 SNX12 FASTKD5 VDAC1 SPTAN1 CTNNB1 TMED9 CMA1 ITM2C UBE2S LAMB2 ZW10 MX1 PSMD5 CLIC3 TPM1 SKP1 FSCN1 IFI16 CRK NFXL1 CD70 USP16 STXBP3 IMP4 PLOD1 CLPTM1 TNK1 UBL5 CYB5R2 YAP1 DBR1 RBFOX2 ABRACL RCC1 HSPA6 ALDH2 SDC4 RBM12 CAPZA2 COL15A1 DHX57 DDX52 CDCP1 MUL1 SLC2A1 STK26 FBXO45 RRAS2 PDLIM7 CROCC COPZ1 SERPINB3 RBBP6 LMO7 IMPDH1 PDCD10 RBM47 COPS4 PABPC1 PLPP3 DES ZNF207 TBL1XR1 SLC4A1 UBE2I MFGE8 EPB41L2 NME1 PTPN13 FLNC PAK2 DMD CPSF6 CSTB COL4A6 TPP1 TCF20 NMD3 BRD3 DPYSL2 TSFM EEF1G EIF4B OLFML3 STRN COG2 FAHD2A FBXL19 RHOB CHMP1A LRRFIP1 PTPRK NUP58 NDE1 RALY ERO1A NCAPH ATP6V0A2 CDK5RAP2 ASF1A ASCC1 PACSIN3 GPRIN1 DSG2 CKB MPRIP GTPBP6 MGST1 CYRIB CEACAM1 HLA-C EPHB4 CPQ VPS13A MAL2 ZNF574 SOD3 ALG2 COL21A1 NIBAN1 SH2D4A SNX19 P4HB ALDH1A2 ATP11A PPP2R1B ZNF185 UCHL5 GPT2 PGP DYNC1I2 DENR GART OTUD6B LETM1 INTS13 NUSAP1 SH3GLB1 UBLCP1 BRD8 CNOT11 FASN ATXN2L KHDRBS1 SERPINH1 ADH1B UGT1A10 CALR RPA3 PLD1 CAPRIN1 TNXB GBP4 EMD PSMD13 NOL9 VPS26C MIA2 SHMT1 GNAQ TMEM177 NCF1 HSPB6 VARS2 PSMD11 LAMA5 APAF1 AK1 DHX32 GCAT IFT81 PGD HSD17B11 SFPQ GALNT3 OLFML1 SDR39U1 ADD3 RRM2 WDR5 LMNB2 EPM2AIP1 PCBP2 GNAI2 RAB8B ERCC4 SNX14 CCDC124 ACOT9 SMARCAD1 NR3C1 ZFYVE16 PDIA4 EPRS1 TRIAP1 PHF20L1 VAPB DFFA GLO1 DDAH1 PABPN1 PTPRF IFT27 NT5DC1 ASPN PNPLA4 TMEM245 PSMC5 HEBP1 PHF23 POGLUT3 SLC25A36 PA2G4 ISG15 RRAS TMEM126A NANS AP3S1 FUCA1 NT5DC2 DIP2B KANK2 PTRH1 POSTN NUP188 PEX16 FZD6 CDC7 MORC3 S100A14 ORMDL3 TTF2 SFXN5 ST3GAL1 PLD2 TOMM22 CES1 ATP13A3 SNX17 RIGI SMARCA4 P4HA1 CAPZB YWHAZ BCKDHB PADI3 TTC1 ABCC4 ALDH1A1 BAG2 HSP90AB1 ERP29 PDIA3 CIP2A COLGALT1 TLE4 VLDLR SAE1 ALAD ESRP1 DDX39B AGK KCTD5 IRF9 MPZL2 CAP2 CIAPIN1 CCDC134 ARFIP2 EMILIN1 CDH2 PURA TMEM97 BCAP31 TIMM17B CARM1 COL16A1 EP400 IFI44 HLA-DRB1 CAVIN1 SERPINF1 CAVIN2 PIK3C2A ERH ATE1 SEPTIN11 EPS8L1 EIF4E2 CHTF18 SLC25A16 PDCD4 CRYZ GPRC5A DHCR24 RBM39 MRPL19 STAU1 RBBP7 GPX3 OGDH ACAT2 COQ6 GMPS SAP130 OAS3 ANAPC5 ANXA5 GSTZ1 GTF2F2 CEP135 DDX46 PHF19 ETHE1 OASL DTX3L SF3B3 MRPL13 PRMT1 UPF1 LACTB2 GNL2 TSLIG3A MRPS18A PGAP1 CHTOP EIF4G1 NDRG1 ABCC1 TFIP11 TRAPPC1 MYADM GAA SNX1 FAM3C TNS2 UTP15 USP14 GALNT1
